Paper: PMC11031590
Gene lists read by software from the paper's tables and supplementary files (Rummagene). Names were converted to human gene symbols, whatever the organism studied; row order is not kept.

Column: 41598_2024_59650_MOESM2_ESM.docx-3-Kinase
Genes (10): CDK9, FGFR1, FGFR2, FGFR3, FGFR4, KIT, RET, SIK1, SIK2, SIK3
